Gene lists read by software from the paper's tables and supplementary files (Rummagene). Names were converted to human gene symbols, whatever the organism studied; row order is not kept.

Genes (24): ERBB4 GPR42 SACK1E ZNF398 LYSMD2 FUT2 TMOD3 MAMSTR ZDHHC19 HPCAL1 TMOD2 MUC12 MTHFD1L MLIP NTRK2 PAPPA2 REV3L ASB3 GRIK2 CHST1 SLC37A1 DOCK4 THSD4 UBE2E3
Column: 6267309.f1.xlsx-Table_S5-gene

Paper: PMC12688639
